Paper: PMC12611695
Gene lists read by software from the paper's tables and supplementary files (Rummagene). Names were converted to human gene symbols, whatever the organism studied; row order is not kept.

Column: Table1.xlsx-Table_S1-name
Genes (216): ACTR2, AKT1S1, ALYREF, AP2S1, APRT, ARF6, ARPC5L, ASF1B, BAG3, BIRC5, BUB3, C1QBP, CALM3, CBX3, CCAR2, CCNA2, CCNB1, CCT8, CDC25B, CDC34, CDK1, CDT1, CENPW, CFDP1, CIZ1, CKS2, CLTA, COX7B, COX7C, CPNE1, CSE1L, CSNK1G2, CST3, CTRB1, DAD1, DAPK3, DCTD, DCTN3, DDAH2, DEK, DNAJA1, DNAJB1, DOLPP1, DPM1, DPM2, E2F1, E2F4, EFNB1, EIF2S2, EIF3B, EIF4EBP3, EIF4H, EIF6, ERP44, FEN1, FKBP4, FPGS, FUS, GATA4, GET3, GGH, GMNN, GNG7, GNL3, GOLGA7, GTF2E2, GTF3C5, GUSB, H2AX, H2AZ1, H2AZ2, HMGB2, HMGN1, HMGN2, HNRNPA2B1, HNRNPA3, HNRNPC, HNRNPD, HNRNPDL, HNRNPH1, HNRNPH3, HNRNPK, HNRNPL, HNRNPUL1, HSPA1A, HSPA1B, HSPA6, ILF3, ITM2B, KHDRBS1, KHSRP, KPNA2, LMNB2, LPL, LSM4, LSM7, MAP1LC3A, MAPRE1, MBD3, MCM3, MCM7, MED16, MEST, MLF2, MMP9, MRPL51, MRPS2, MTDH, MYBL2, MYL9, MYO9B, NDN, NEDD8, NELFB, NELFE, NONO, NOP56, NOP58, NUSAP1, OSTC, PA2G4, PAXX, PBK, PCNA, PEG10, POLD2, POLE3, POLR2E, POP7, PPIA, PPIL1, PPP1CC, PPP1R15A, PPP2CB, PPP4C, PPP5C, PSMA7, PTBP1, PTGES2, PTTG1, RAD21, RAD23B, RANBP1, RBMX, RHOT2, RNASEH2A, RPA2, RPN2, RRM1, RRM2, RUVBL2, SAE1, SAR1A, SEC61B, SEPHS1, SET, SF3B6, SFPQ, SGCE, SIGMAR1, SLBP, SLC25A39, SNRNP70, SNRPA, SNRPB, SNRPB2, SNRPC, SNRPE, SNRPG, SNW1, SQSTM1, SRRT, SRSF1, SRSF2, SRSF3, SRSF6, SRSF7, SSNA1, STMN1, STOML2, SUMO1, SUMO3, SURF4, SURF6, TAF11, TAF9, TBCB, TK1, TLE1, TMEM141, TMEM14C, TMEM259, TMPO, TNNI2, TOP2A, TOR1A, TOR1B, TPM4, TPX2, TUBB, TUBB2A, TUBB4B, TYMS, U2AF2, UBA2, UBE2C, UBE2R2, UBE2S, UBE2T, URM1, VAT1, WDR18, WDR5, YWHAH, YWHAZ, ZWINT

Column: Table2.xlsx-Table_S2-id
Genes (417): ABCA8, ABI3BP, ACSF2, ADAM8, ADGRD1, ADGRL2, AGRN, AIF1L, AIM2, ALDH3A1, ANGPTL1, ANLN, ANPEP, APOBEC2, APOBEC3B, AREG, ARHGAP11A, ARHGAP22, ASF1B, ASPM, ATAD2, AURKB, B3GALT2, BAIAP2L2, BATF3, BCL2A1, BCO2, BIK, BIRC3, BIRC5, BMAL2, BUB1, BUB1B, C19orf33, C1QTNF8, C4A, C4B, C8orf33, CAB39L, CAMKK1, CAPG, CARD16, CBLN4, CCL18, CCN1, CCN5, CCNA2, CCNB1, CCNB2, CD5, CD7, CD70, CD8A, CDC20, CDC25C, CDC45, CDC6, CDC7, CDCA3, CDCA5, CDCA7, CDCA7L, CDCA8, CDCP1, CDHR5, CDIP1, CDK1, CDKN2A, CDKN3, CDT1, CEL, CEMIP, CENPA, CENPF, CENPI, CENPK, CENPM, CEP55, CES1, CGREF1, CHST6, CILP, CIMAP3, CISH, CKAP2L, CLDN2, CLVS2, COL14A1, COL22A1, COL5A3, COQ8A, COXFA4L3, CP, CPLX1, CPNE7, CSDC2, CSF3, CSGALNACT1, CST1, CTRB1, CTSA, CTSV, CXCL1, CXCL2, CXCL3, CXCL5, CXCL8, CXCL9, CYP27A1, CYP3A4, CYSLTR2, DEPDC1, DEPTOR, DHFR, DIAPH3, DLGAP5, DNAI3, DNASE1L3, DTL, DUSP26, DUSP5, ECT2, EFNA2, EIF4EBP3, ENC1, EPHA2, EREG, ETV4, EVA1C, EXO1, EZH2, FABP5, FAM110B, FAM111B, FAM25A, FCHO1, FDCSP, FEN1, FGB, FMO3, FN3K, FOSL1, FOXC2, FOXL1, FOXM1, FSCN1, FXYD6, GALM, GBP1, GBP4, GDF10, GDNF, GGT5, GLS, GNLY, GPER1, GPR50, GPRC5A, GPT, GRIA3, GTSE1, GZMB, H1-0, H2AC11, H2AC6, H2AC8, H2BC11, H2BC12, H4C8, H4C9, HAS1, HAS3, HES4, HHATL, HHIPL2, HIF3A, HJURP, HMGA1, HMMR, HS3ST4, HSPB7, HTN3, HTR2B, IBSP, IDO1, IER3, IFITM1, IGF2BP1, IGLL5, IGSF11, IL18, IL1B, IL6, IQGAP3, IRF7, IRX3, ISG15, ITGB4, IZUMO1, KCNN4, KCNQ1, KIF11, KIF14, KIF18A, KIF18B, KIF20A, KIF23, KIF2C, KIF4A, KIFC1, KISS1R, KLF5, KLF6, KLHL4, KRT17, KRT6A, KRT7, LAG3, LHPP, LILRA5, LMNB1, LOXL4, LPAR2, LTBP3, LY96, MAN1C1, MAP4K4, MAPKAPK3, MASP1, MCM10, MCM5, MCOLN2, MEIS1, MELK, MELTF, MFAP4, MFSD6, MID1IP1, MKI67, MMP1, MMP12, MMRN2, MSC, MT1A, MT1F, MT1M, MUC1, MYBL2, NCAPG, NCAPH, NDC80, NDRG4, NEK2, NET1, NIPAL2, NME5, NMU, NNMT, NR0B1, NRGN, NT5E, NUF2, NUPR1, OAS2, OAS3, PAEP, PAGE2B, PALM, PCDHB11, PCDHB5, PCED1B, PCLAF, PCOLCE2, PDE3A, PDK2, PEBP4, PF4, PIF1, PIK3IP1, PKIG, PKMYT1, PKN3, PLAU, PLAUR, PLK1, PNMA2, PPARGC1A, PPL, PPM1L, PRC1, PRKCA, PRKD3, PRKG1, PRLR, PROK1, PRR11, PRSS21, PSMC3IP, PTGDS, PTGER2, PTGS2, PTTG1, PTX3, RACGAP1, RAD51, RAMP1, RAPGEF4, RARRES1, RASIP1, RBKS, REG3G, RFC4, RHBG, RHOV, RIBC2, RIN3, RMI2, RNF39, RRM2, S100A16, S100A2, S100A3, S100A4, S100A8, S100A9, SAA1, SCG2, SCGN, SCNN1B, SDC3, SDS, SECTM1, SELENOP, SEMG1, SERPINA1, SERPINB4, SERPINI1, SESN1, SFN, SGPP2, SH2D2A, SHCBP1, SHOC1, SKA3, SLC16A10, SLC16A9, SLC20A1, SLC27A2, SLC30A3, SLC35F2, SLC37A2, SLC38A5, SLC40A1, SLC46A3, SLC7A1, SLC7A4, SLC7A5, SLC9A9, SNAI1, SNCAIP, SNTB1, SORCS1, SOWAHB, SOX9, SPC25, SPINT1, SPNS3, SPOCK2, SPTLC3, STARD10, STEAP1, STEAP2, STMN1, SUCNR1, SULF1, SULF2, SUSD2, SYN2, SYTL5, TACC3, TACSTD2, TBC1D2, TCEA3, TCF19, TCIM, TFRC, TK1, TM4SF1, TMEM130, TMSB15A, TNFSF4, TNS4, TOP2A, TOR4A, TPPP3, TPSAB1, TPX2, TRIM54, TRIP13, TROAP, TUBB2A, TYMP, TYMS, UBE2S, UBE2T, UGT1A7, UHRF1, URAD, USP2, VEPH1, WDR62, WDR76, WFDC2, WNT5A, ZNF239, ZNF367, ZWINT
